Paper: PMC3461215
Gene lists read by software from the paper's tables and supplementary files (Rummagene). Names were converted to human gene symbols, whatever the organism studied; row order is not kept.

Column: 12035_2012_8315_MOESM2_ESM.xlsx-Data_Table-Disease
Caption: table comprises two informal groups of data. The first group of data consists of **1**  (XLSX 431 kb)
Genes (8): TBP, ATN1, ATXN1, HTT, CACNA1A, ATXN7, ATXN3, AR
